Paper: PMC12630788
Source: Rummagene, which extracts columns of genes from supplementary tables. Genes are given as human symbols even where the study used another organism, and not in the table's order.

Column: 41467_2025_65238_MOESM9_ESM.xlsx-Figure_2-Unnamed_1
Genes (12): C2, C3, C4A, C5, C6, C7, KDM5D, MB, OCA2, STATH, TH, TMTC1

Column: 41467_2025_65238_MOESM9_ESM.xlsx-Figure_s1-s2-Unnamed_1
Genes (11): CA1, CP, CS, GAD2, GRHL3, MTR, POMT1, SLC32A1, SLC6A3, SLC6A4, TH

Column: 41467_2025_65238_MOESM9_ESM.xlsx-Figure_s7-Unnamed_1
Genes (8): GRHL3, KDM5D, MB, OCA2, STATH, TH, TMTC1, VIP
